Paper: PMC8362802
Gene lists read by software from the paper's tables and supplementary files (Rummagene). Names were converted to human gene symbols, whatever the organism studied; row order is not kept.

Column: Table_1.xlsx-GeneSymbol-Genes_in_the_10_000_xg_EV_fraction
Caption: 10,000 × g and 83% of the 100,000 × g fraction (Figure 1C and **Supplementary Table 1**)  Gene list of mass spectrum hits of the 10,000 xg and the 100,000 xg fraction of L540 EVs  Click here for additional data file
Genes (799): NEO1 RPL30 EEF1A2 LCN1 VKORC1L1 TAGLN2 ACTN4 ATP2A2 FMNL1 MYO1G H4C12 RPN2 PSMA7 YARS1 SLC12A2 RAB8B PABPC1L RAB35 EEF1G TUBB1 DDX3Y PABPC3 LMAN2 ITGA3 LNPEP FKBP11 COPA RPS27A NDRG3 SCAMP2 ROR2 CD74 ATP2A3 IMPDH2 PKLR C1orf94 NCSTN ANXA1 RPL27 RPLP2 SF3A1 NPTN CCDC47 H4C13 S100A9 IGF2BP2 UQCRC1 DNM3 LMAN1 IQGAP2 UBA1 APOB ITGAV LAP3 SDF4 NUCB1 RAB1A RAB2A SERBP1 EIF3CL PTPRA FMNL2 RAP2C ZMPSTE24 EFR3A CLPTM1 FLG2 HPCAL1 SRPRB RPS9 RPL7A TTN RTN1 DCD ATL3 SLC39A14 CLIC4 RPL35A PRDX3 VIM PRDX2 KRT19 RPL31 STAT1 ADAM10 SLC25A12 CPNE1 MAN2A1 PSMD6 GNAS NONO HNRNPH2 SLC2A1 LRPPRC CD47 CORO1A CHMP4A SLC25A6 TUBB8 GGT1 EIF3I GNAL RPL34 GNB3 ENDOD1 SLC38A1 CYB5R3 H4C1 DNAJC10 CNNM3 PTPRC AHCYL1 KIF5B USO1 KRT17 GLUD1 RTN3 HRNR ENPP4 ALDOA STT3B EPRS1 GNA13 STOML2 ANXA6 TUBAL3 ERP29 HNRNPU PPP1CB ERP44 H2AC4 H4C16 PHB1 TM9SF2 PGAM1 TUBB4B PCNA ACTR3 POTEE KRT72 COLGALT1 TUBB HSP90AB1 RPL18A PRF1 HBA2 ROCK1 HSPD1 RPL27A ATP6V1E1 PLIN3 PDAP1 ANXA5 RPS24 SYNE1 MYO6 KRT77 HSPH1 PDHB YWHAG PDIA4 CAT KRT5 LSP1 MINK1 RPL4 CCR7 MYO18A SPCS1 GNAI1 LMNA TXNDC12 STOM ZDHHC5 DES EXOC4 SURF4 RALB NSFL1C NAPB ULK4 RPL3 PRPH TUBB4A STX7 RAB3B ARPC3 EIF2S2 DPYSL3 S100A11 PLS1 TUBA8 KRT12 DIP2B ACTG2 RAP1B CAPZA2 KIF2A MYL12A TLN1 PPP1R12A FLNC SLC5A6 CALR KRT10 MCM3 ATIC SDHB CD70 GNAO1 PALM2AKAP2 DLD AP2A1 PSMB4 H4C3 HNRNPH1 MPZL1 SQOR H4C4 DYNC1H1 FANCM STX11 PFDN5 RPS13 SACM1L UPF1 CD82 RPS2 SLC38A5 SRPRA FLG DDX4 PLXNA4 RAB5A CD2AP KRT6A RAB11A ABCC4 EEF1A1 PSMD14 ATP2A1 PKM YWHAB KRT85 DPP4 VDAC1 AIMP2 MDH1 RPL23 PKN1 PRDX5 PFKL RPN1 ARPC2 EIF3B SELPLG NPEPPS CCT3 RPSA MVP GNB2 KRT2 GLIPR2 HSPA6 TAP1 PABPC5 POTEF STMN1 GNG5 TENM4 RPL11 RPL28 PPA1 PRKCSH MSN KTN1 KRT8 PGD GANAB HSPA4L ANXA4 MACF1 SHMT1 IGFN1 AHNAK POR ATP4A SLC38A2 DDX6 ACSL3 SDC4 IL2RA RPS20 IGF2BP1 MYT1L RCN2 LAMP1 AFG2A SLC2A3 PDCD6IP PA2G4 HLA-DRB1 UGGT1 KRT76 RPS6 TNFRSF8 EIF3A KRT14 CLTC HLA-B PLXNA2 RAB14 DDX17 H2AZ1 RARS1 DARS1 AP2A2 NHERF1 NAP1L1 AARS1 PTPRO HSPA4 SFN H2AC18 ABCF1 SNAP23 SLC29A2 ARF3 H2BC1 AHCY ANXA11 H4C8 PDCD6 STK10 PDCD10 KRT7 SND1 EFHD2 ARPC4-TTLL3 RPL19 DHX9 RPL37A ZSCAN22 ATP13A1 KRT27 CDC50A PPP1R9B PLXNA1 NEFL SLC4A2 ESAM HSD17B4 PGK1 EHHADH EIF6 TXNDC5 ACLY IQGAP1 FAS LIMA1 YWHAZ TRAP1 SMC2 ATP1A4 ARPC1B HSP90AA1 HSPA8 ARF4 HADHA ATP6V1F HSPA5 SLC25A5 CACYBP RPL12 XRCC5 RAP1A APOE LARS1 GPC1 EIF3F PPAT ACTN2 CMTM6 EPB41L2 AQR BSG MYH10 DOCK2 SF3B3 LPCAT2 HM13 ARL8B LYN NCLN SLC25A31 COPB2 FERMT3 IER3IP1 CNNM4 SLC16A1 RPL10A PRDX6 GALNT7 GNAT1 ARL6IP5 AIMP1 KRT1 PPIA IGF2R HBA1 TMED10 TFRC FLNA DSG1 PGAM2 XRCC6 TMED9 KRT13 PSEN1 VCP PPP1CC PIP KRT71 RPL21 BCAT1 ANO6 FH ATP5PF LDHA RACGAP1 PDIA6 HNRNPR RPS21 ICAM1 PGM1 KRT83 P4HB RPL29 GPR15 FLOT1 ARF6 SLC4A7 CCT6A H2AC8 SCAMP3 ITGB3 RPL5 PRDX4 NOTCH1 KRT84 TGFB1 HNRNPA1 GNB1 AP1B1 PSMC5 RNF213 RPL13 ERO1A ITGA4 RDX NUCLEOLIN ATP1B3 MCM5 RPS18 PIGR PLXNA3 ACTN3 RPL8 HCK H2BC5 FLII LDHB SPTBN2 RAB11B SLC27A2 EIF4A1 ATP8A1 ATP12A ATP6V1A GART PFKP SH3BGRL TNIK LGALS1 RFTN1 DSP PSMD11 CAP1 RACK1 TPP2 HSPA2 HSPA1L KRT75 TSR1 CAPN1 TRPV2 HNRNPA3 CXCR4 LETM1 RPS28 TXNDC17 ATP5F1B H2BC26 MTPN PDIA3 GNAI2 AHCYL2 HLA-DQB1 PLEC NIBAN1 FBL RPS23 ANXA7 RAB1B ACTN1 GALNT2 RPLP0 LNPK CANX CFL1 RPS11 LBR GNAI3 TUBA4A HNRNPA1L2 S100A8 SNRNP200 NOMO3 DSC1 WDR1 MYH14 GDI1 WARS1 G3BP2 DPYSL2 SLC2A14 RPLP1 KRT16 ELAVL1 ATP1A1 LONP1 CCT8 H4C15 PEF1 RUVBL1 RAB3D EIF2S3 EEF1E1 LCP1 SHMT2 H4C2 SSB MSMO1 TFR2 RAB5B TUBA1B TARS1 NME1-NME2 RRM2 ALB ATP5F1C CPNE5 CTSD CCT7 ECH1 ABCC1 TPI1 MYH9 ACTBL2 RPS25 SLC1A5 RHOA IPO7 YWHAQ HSP90B1 KRT28 ESYT2 EEF2 SERPINB1 PSMA5 NAA16 TUBA3E RAB10 TPM4 GPR183 RPL9 PARP1 DNAJB11 CRMP1 ATP2B4 RPS7 PRPF8 H4C5 PSMC1 ACSL4 CAPZA1 ATP2B3 PIEZO1 ACTR2 YBX1 TMED4 PRDX1 CNP RAB6A STT3A FLNB ITGB1 CCT2 NPM1 FLOT2 IGSF8 ATP8B4 ENPP7 CLTCL1 H2AX HERC2 SLC7A5 BZW1 ATP2B2 EHD1 B2M HSPA9 HNRNPA2B1 CCT6B DNM2 EMC1 PSMD3 KAZN GDI2 H2AC21 PGRMC1 PSMC2 PSMB1 H4C11 KPNA2 SNRPE PRKAR1A TUBA1C NOTCH2 HEXB DHX15 RPL15 MET CD226 ESYT1 PSMD2 CLIC1 TPM3 MTDH ACTB PPP1CA CDC42 AGPS PSMD12 CHP1 STXBP3 EFTUD2 IDH1 TRANK1 RPL13A NME2 RAB5C YWHAE NUP210 H2AC19 HNRNPL PHLDB2 STIP1 KRT20 SPTAN1 TMEM237 WAS RUVBL2 KRT79 RAC3 SEC22B NEFH DDX5 CALU RPS26 HLA-E GNA12 GLS CPNE2 CPNE9 CYRIB CAND1 LRPAP1 MYO1E KRT9 DAAM1 FKBP4 BCAP31 RPS3 DPP7 RPS8 RAB8A SUB1 SMC3 ADGRE5 RPS16 YWHAH PFN1 RALA ATP5F1A LYZ CD48 SEPTIN6 LRRFIP1 ACTA1 SERPINB6 CPNE6 SLC29A1 EIF2S1 NSUN2 EMC2 ECE1 EIF3L YBX3 CAPZB NACA PYGB ADAM17 TLN2 MDH2 CASP14 H4C14 ERAP1 IGF1R PCBP1 ENO1 CCT4 RPL10 MYOF APMAP H4C9 SYNCRIP TTBK2 HNRNPK DERA SPTBN1 FARSA PPIB B4GALT1 JUP ELMO1 RAC1 KARS1 H4C6 LTA4H PEX14 DNAJC13 KRAS PABPC4 NUDC DNAH1 KRT6B TENM3 TCP1 RPS19 ATP2B1 LY75 KRT3 LY75-CD302 M6PR TUBB2A PSMA1 EHMT1 HSPE1 KRT78 PYGM PTBP3 ATXN10 KPNB1 RRAS ITGB7 KRT15 RPL36 TECR MOGS WWC2 TMX3 RPS27 PVR RPL6 RPS4X HHLA2 ATP1A3 GAPDH RAB7A HLA-DRB5 RPS14 SRM HNRNPAB ANXA2 H3-4 PRKDC SLC20A1 RPL7

Column: Table_1.xlsx-GeneSymbol-Genes_in_the_100_000_xg_EV_fraction
Genes (777): BCAP31 DDX5 RPS3 PHF5A CCT6A FERMT3 SLC29A1 RAB14 EEF1A1 CNOT1 SLC38A2 ATP2B1 PRF1 B2M TUBB1 FMNL2 NOP56 TRANK1 LRRFIP1 HERC5 PLEC CDC42 GNAI2 PSMC1 EIF3B TLN2 RPL5 ACLY RPS27A RPS2 ITGA6 NMT1 RPL7 DIP2B ERP29 EIF3F APOE TENM4 PFKL ITGB3 KRT79 IQGAP1 FAM3C RPL36 VCP CD2AP H2AC19 JUP NACA SYNGR2 HCK MUC16 H4C14 TUBB6 KRT72 RPL37A ENDOD1 EPRS1 ATP1A1 ELAVL1 EEF1A2 KRT15 EIF2S2 TUBA3E HDAC2 TPP2 PIGR SLC39A14 NPEPPS DNAJC13 EIF3I GFAP CLTCL1 MYO1G EEF2 SLC2A14 YWHAH HNRNPH2 CDK20 RTN1 PLS1 ADAM10 HLA-DRB1 PSMC5 PDCD6IP RPL30 P4HB RPL10 HNRNPU KARS1 NUP210 RPL10A HLA-E TNIK CNP NOP2 DIMT1 HNRNPA1L2 CCT6B ABCC1 PCBP1 LYZ PARP1 TMED4 CLU H2AC18 H2AC21 PSMD2 H2AX KRT10 G3BP2 ATP1B3 DHX9 KRT2 ANXA1 TUBB4B CPNE5 KRT12 PABPC1L RPL6 SPTAN1 STT3B LY75-CD302 ARF4 ATP2A1 RARS1 H2BC26 LMBRD2 PKM DNAH1 ACTA1 RPL28 NDRG3 PPP1CB APOB GAPDH RPL35A CALR COPB2 MAN2A1 PGRMC1 NAPB BZW1 PSMD6 XYLT2 GPR15 ECE1 PKLR ALDOA GNG5 STT3A EEF1G IGF1R GNAI3 KRT84 S100A11 CYRIB RPS16 ITGA4 KRT16 LYN SMC3 PHLDB2 RPS26 LCP1 DAAM1 TOP2B COPZ1 TUBB8 RPL21 SNAP23 ABCC4 TGFB1 ACTR2 RPS28 CHMP4A ILF3 ROCK1 PGK1 DIPK2A GOLM2 RAB10 RAP1A SLC4A7 DSP SMC1A HSPA2 CFL1 GOLIM4 EIF6 EIF2S1 SERPINB1 ZDHHC5 ACTN4 MET RPL23 RPL27A MCM5 PTBP3 TUBA4A NUCLEOLIN PFKP RAB2A ACTG2 DDX17 HSD17B4 SLC1A5 RAB7A ICAM1 NME2 HSPD1 ACTN1 AIMP1 MYO1E PABPC3 TUBB4A RPL27 SEZ6L2 GALNT3 ITGB1 SLC9A6 HNRNPA2B1 EHMT1 RNF213 MAK ALB RAB5C ATP8A1 MINK1 H4C8 RPL3L MSN RPL18A CTSD TOP2A HNRNPK SF3B1 BSG LMAN2 RPS19 NAA16 PPP1CA ATP2B2 GNAS HM13 IMPDH2 MYH9 MACROH2A1 ARG1 AHCY RFTN1 KRT13 PABPC1L2B EEF1E1 HSPA6 PEF1 ATP6V1E1 SLC16A1 KRT8 TUBA1C RAB4A PRDX1 CALU TXNDC5 GALNT1 CPNE6 TTBK2 KRT14 CANT1 NPM1 CD82 F8 DYNC1H1 RALB ANXA11 MCM4 RPL4 MATN4 SNRPE STIP1 EHD1 KRT71 RRP12 PSMD12 HSP90AA1 H4C16 TGM3 PGAM1 STOM GALNT14 SYNE1 RPN2 RPS23 RPL34 KRAS POR SLC12A2 PPIB SERPINB6 KRT19 DES YWHAG AIMP2 PSMA7 RPL8 RAB1A EIF2S3 ANXA4 GNA13 PSMB1 NUCB1 MTA2 HSPA4 DDX18 ANXA2 H3-4 ACSL3 SMC4 TM9SF2 HNRNPA1 RAB11B XRCC5 RPL13A HLA-DQB1 M6PR H4C12 CLIC4 ANXA5 MRTO4 RAC1 HSPA1L SLC4A2 SERPINB3 KHDRBS1 ARPC2 HSP90B1 PIP PPP1CC CHP1 IGSF8 UGGT1 CAT LMAN1 RPLP1 YWHAE GDI2 PLXNA1 SND1 PPP1R9B EIF4A1 RAB8B HSPA8 CYB5R3 UPF1 NOMO3 DRP2 RPS13 FSIP2 AP1B1 YBX3 PITPNM3 EMC2 ADAR GNB1 RPS18 RAB5A ATP5F1B LARS1 ITGA2B KPRP SACM1L H4C9 ACTBL2 RPSA LDHA PFN1 TPM3 GALNT2 TRAP1 LCN1 H4C2 MYOF CXCR4 CPNE9 KRT28 MACROH2A2 PDCD6 GLIPR2 MSMO1 TM9SF4 RPL13 CDK16 ATP12A CLPTM1 FLII NIBAN1 EHHADH PABPC1L2A RPS4X RPLP0 HNRNPR ATP2C1 PARP4 TNFRSF8 KRT1 ARF3 APMAP EIF4A3 RPS27 RIOX2 KRT17 NCLN TRA2A POTEF GTPBP4 HNRNPAB KRT27 H4C4 DOCK2 SLC35B2 H2AC8 FAS RAB39A ATIC GNB3 RUVBL1 YBX1 KTN1 LDHB RAB3D CILK1 PPP1R12A ENO1 PSMD3 RPS9 SDC4 KRT24 H4C1 TAP1 ANO6 KIF2A ACSL4 ITGA3 RPS20 RALA ENO2 CPNE2 SLC29A2 HSP90AB1 RPL29 TPI1 RDX PABPC5 HLA-B STX7 POLR1C SRPRB H2AC4 PRKDC HSPA5 ANXA6 ATP2B3 PRDX2 WARS1 DHX30 RPS8 EPB41L2 EXOC4 GLG1 RPL31 CCT7 H4C13 FLOT2 SRP72 HNRNPL DPP4 FH RPL3 SCAMP3 HNRNPA3 DARS1 ERGIC1 PDIA4 LMNA KRT3 ATP6V1A SUB1 FLNC NSD1 ABCF1 FBL PSME3 IGF2BP2 H2BC1 ESYT2 FLNB KRT20 PSMB4 CD74 RPS24 MYBBP1A EFTUD2 RAB6A SEC22B KPNA2 SNW1 PDIA3 HLA-DRB5 AHNAK PSME4 DNAJC10 GPR183 HPCAL1 CRNKL1 ACTN3 PLS3 NAT10 EIF3A MVP RPS25 TSR1 CLIC1 C1GALT1 POC1B-GALNT4 SLC2A3 PSMD11 ATP1A4 STK10 FLG RACGAP1 RAB35 RAP1B ATP2B4 RPL9 HNRNPUL1 GNAI1 LY75 HRNR DDX21 ITGAV TUBA8 AARS1 POTEE KRT85 NEFH EIF3CL MOV10 YWHAB ATP13A1 LAMP1 ADGRA2 B4GALT1 FARSA TAGLN2 IGF2BP1 TMED10 XRCC6 CDK13 LNPK RAC3 PUM3 RAB12 ARPC4-TTLL3 COPA PPIA CORO1A MDH2 KRT6A KRT75 H1-5 CANX CMTM6 NSUN2 PDS5B NOP10 KRT6B SF3A1 SLC5A6 TMED9 SSB PTPRA TUBB2A RPL19 ESYT1 DDX4 KRT78 DDX47 CPNE7 EIF3L NAP1L1 DSC1 ARL6IP5 CAP1 PSEN1 DPYSL2 LSP1 HSPH1 TMEM165 SELPLG RRAS TRPV2 FKBP4 HNRNPH1 S100A9 ARL8B STRBP MYL12A TUBB SLC7A5 NCSTN DCD RAB8A H2BC5 DNHD1 QSOX2 RPS11 GNAT3 KAZN RAB5B RPL15 PRDX4 IGF2R PDIA6 AFG2A SCAMP2 SERINC1 SRM AP2A1 H4C5 RUVBL2 ELMO1 ATL3 TMED2 TTN IGFN1 CD48 EMC1 AHCYL2 NONO KIF5B ATP1A3 PSMA1 MTPN ERP44 DERA KRT83 DNAJB11 CCT4 IQGAP2 SMC2 HEATR1 H4C11 KRT77 GANAB CAPZA2 ATP2A3 ATP2A2 SF3B3 FYN TOP1 MCM7 NME1-NME2 FGFR2 BRCA1 CASP14 BROX PRKCSH CPNE1 ARPC1B PSMC6 NIFK DDX3Y S100A8 PGD MCM3 RACK1 PRPF19 ADGRE5 SDF4 RPL11 RTN3 TPM4 ZMPSTE24 GGT1 YWHAQ CCT3 ILF2 RPL12 HNRNPUL2 DHX15 AP2A2 PCNA RPLP2 SNRNP200 KPNB1 H2AZ1 LNPEP RPF1 ATP4A RPN1 FLNA NHERF1 CD70 PLXNA2 HERC2 ERAP1 TFRC MDH1 CD47 PTPRC CDK9 IER3IP1 ACTB H4C6 SYNCRIP KRT76 FLOT1 CDK18 BPNT2 ALYREF GNAT1 STXBP3 SLC38A5 TUBA1B TLN1 CLTC NPTN SPTBN1 MYO18A STX11 PSMC2 GOLM1 IL2RA LDHAL6A HSPE1 DSG1 ITGB7 HBA1 RAB11A YWHAZ PABPC4 PALM2AKAP2 AQR PRPF8 RPL7A VIM ULK4 PRPF6 SLC2A1 HBA2 RPS6 PSMD14 NPC1 ARPC3 RAB1B SURF4 GNB2 H4C3 GALNT16 IFI16 RAP2C ANXA7 RHOA VCL KRT9 RPS14 KRT5 CCR7 FLG2 H4C15 GALNT7 FMNL1 RPS7 TUBAL3 STAT1 SLC27A2 TENM3
